Paper: PMC9361788
Gene lists read by software from the paper's tables and supplementary files (Rummagene). Names were converted to human gene symbols, whatever the organism studied; row order is not kept.

Column: Table_2.xlsx-B_Quantification-Unnamed_1
Caption: individuals underwent proteomic analysis, and 723 proteins were quantified by the TMT method ( **Table S2**)  Click here for additional data file
Genes (611): A1BG A2M ABI3BP ACE ACTA1 ACTB ACTN1 ACY1 ADA2 ADAMDEC1 ADAMTS13 ADAMTSL4 ADGRF5 ADGRG6 ADH1B ADH4 ADIPOQ AFM AGT AHSG ALAD ALB ALCAM ALDH1A1 ALDOA ALDOB ALDOC AMBP AMY1A ANG ANGPTL3 ANPEP ANTXR2 ANXA1 AOC3 APCS APMAP APOA1 APOA2 APOA4 APOA5 APOB APOC1 APOC2 APOC3 APOC4 APOD APOE APOF APOH APOL1 APOM APP ARF3 ARHGDIA ARHGDIB ASGR2 ATP5F1A ATP5F1B ATRN AZGP1 AZU1 B2M B3GNT2 B4GALT1 B4GAT1 BCHE BHMT BLVRB BPGM BPIFB1 BST1 BTD C1QA C1QB C1QC C1R C1RL C1S C1orf56 C2 C3 C4A C4B C4BPA C4BPB C5 C6 C7 C8A C8B C8G C9 CA1 CA2 CACNA2D1 CADM1 CALM3 CALML5 CALR CALU CAMP CAP1 CAPN1 CAT CCP110 CD109 CD14 CD163 CD248 CD44 CD55 CD59 CD5L CD93 CDC42 CDH1 CDH13 CDH5 CDHR2 CDHR5 CEACAM1 CES1 CETP CFB CFD CFH CFHR1 CFHR2 CFHR3 CFHR4 CFHR5 CFI CFL1 CFP CHL1 CILP2 CKM CLEC11A CLEC3B CLIC1 CLSTN1 CLU CNDP1 CNTFR CNTN1 COL18A1 COL1A1 COL1A2 COL6A1 COL6A3 COLEC10 COLEC11 COMP CORO1A CORO1C COTL1 CP CPB2 CPN1 CPN2 CPQ CPS1 CRHBP CRISP3 CRKL CRNN CRP CRTAC1 CSF1R CST3 CST6 CSTB CTBS CTSB CTSD CTSF CTSG CTSZ DAG1 DBH DCD DCXR DEFA1 DPEP2 DPT DSC1 DSC3 DSG1 DSG2 DSP ECM1 EEF1A1 EFEMP1 ELANE ENG ENO1 ENPEP ENPP2 EPHA1 ERAP1 ERAP2 EZR F10 F11 F12 F13A1 F13B F2 F5 F7 F8 F9 FAH FAM20C FAP FBLN1 FBN1 FBP1 FCGBP FCGR2A FCGR3A FCN2 FCN3 FERMT3 FETUB FGA FGB FGG FGL1 FGL2 FLG FLNA FLT4 FN1 FSTL1 FTL FUCA1 FUCA2 GANAB GAPDH GC GDI2 GGH GLIPR2 GNB4 GNPTG GOLM1 GOT1 GP1BA GP5 GPI GPLD1 GPT GPX3 GRN GSN GSR GSS GSTM5 GSTO1 GSTP1 H1-3 H1-5 H2AC14 H2AC20 H2BC18 H3-3A H4C1 H6PD HABP2 HBA1 HBB HBD HBG1 HBG2 HEG1 HGFAC HLA-A HLA-C HP HPR HPSE HPX HRG HRNR HSP90AA1 HSP90B1 HSPA1B HSPA5 HSPA8 HSPB1 HSPG2 HYOU1 ICAM1 ICAM2 ICAM3 ICOSLG IDH1 IGF1 IGF2 IGF2R IGFALS IGFBP1 IGFBP2 IGFBP3 IGFBP4 IGFBP5 IGFBP6 IGFBP7 IGL IGLL1 IGLL5 IHH IL1RAP IL6ST INHBC INHBE ISLR ITGA2 ITGB1 ITGB3 ITIH1 ITIH2 ITIH3 ITIH4 ITLN1 JCHAIN KIT KLKB1 KNG1 KRAS KRT1 KRT10 KRT13 KRT14 KRT15 KRT16 KRT17 KRT2 KRT5 KRT6A KRT6B KRT74 KRT77 KRT78 KRT8 KRT80 KRT81 KRT9 LAMB1 LAMP1 LAMP2 LASP1 LBP LCAT LCN2 LCP1 LDHA LDHB LGALS1 LGALS3 LGALS3BP LGALS7 LGALSL LILRA3 LMAN2 LOC102724971 LPA LRG1 LRP1 LTA4H LTBP1 LTF LUM LY6G6F LYVE1 LYZ MADCAM1 MAN1A1 MAN2A1 MAN2A2 MAPRE2 MARCKS MARCO MASP1 MASP2 MBL2 MCAM MDH1 MEGF8 MET MGAT1 MINPP1 MMP2 MMP9 MMRN1 MMRN2 MPO MRC1 MSLN MSN MST1 MTPN MYH7 MYH9 NAGLU NCAM1 NCAM2 NEO1 NID1 NOTCH2 NOTCH3 NPC2 NRCAM NRP1 NRP2 NUCB1 OAF OIT3 OLFM1 ORM1 ORM2 P4HB PARK7 PARVB PCDH12 PCOLCE PCSK9 PCYOX1 PDIA3 PDIA6 PDLIM1 PEBP4 PEPD PF4 PF4V1 PFN1 PGD PGK1 PGLYRP2 PI16 PIGR PKM PKP1 PLA2G7 PLEK PLG PLGLB1 PLTP PLXDC2 PLXNB1 PNP PODXL PON1 PON3 POSTN POTEJ PPBP PPIA PPIB PRDX1 PRDX2 PRDX5 PRDX6 PRG2 PRG4 PRKCSH PROC PROCR PROS1 PROZ PRR4 PRSS1 PRSS3 PRTN3 PSAP PSMA1 PSMA3 PSMA6 PSMA7 PSMB1 PTGDS PTPRF PTPRG PTPRJ PVR PZP QPCT QSOX1 RAB11A RAB1A RAB7A RAC3 RAN RAP1B RARRES2 RBP4 RELN RETN RNASE2 RNASE4 RNH1 ROBO4 RSU1 RTN4RL2 S100A11 S100A12 S100A4 S100A6 S100A8 S100A9 SAA1 SAA2 SAA4 SBSN SECTM1 SELENBP1 SELENOP SELL SELP SEMA4B SERPINA1 SERPINA10 SERPINA11 SERPINA2 SERPINA3 SERPINA4 SERPINA5 SERPINA6 SERPINA7 SERPINB1 SERPINC1 SERPIND1 SERPINE1 SERPINF1 SERPINF2 SERPING1 SFN SFPQ SFTPB SH3BGRL SH3BGRL3 SHBG SHC1 SHH SLC38A10 SLC3A2 SLC4A1 SLPI SNCA SNED1 SOD1 SOD3 SPARC SPARCL1 SPP2 SRGN SSC5D STAB1 STC2 SVEP1 TAGLN2 TALDO1 TF TFRC TGFB1 TGFBI THBS1 THBS4 TIE1 TIMP1 TIMP2 TKT TLN1 TMEM198 TMSB4X TNC TNXB TPI1 TPM3 TPM4 TREML1 TSKU TTR TUBA1B TUBA4A TUBB TUBB4B TWF2 TXN UBA52 UBQLN1 UGP2 UMOD VASN VASP VCAM1 VCL VCP VIM VNN1 VTN VWF WARS1 WDR1 YWHAB YWHAE YWHAH YWHAZ ZYX

Column: Table_6.xlsx-Sheet1-Unnamed_1
Caption: could not be recovered in the majority of patients during the disease progression ( **Table S6**)  Click here for additional data file
Genes (7): APOF CAMP CD163 CFHR1 CLU ORM2 PLGLB1

Column: Table_3.xlsx-A_for_Fig_2-Unnamed_2
Caption: patients and differential proteins (|fold change|>1.2, P <0.05) were used for further analysis ( **Table S3**)  Click here for additional data file
Genes (148): ACTB ADGRG6 ADH1B AFM AGT AHSG ALDOA ALDOB APCS APMAP APOA2 APOA4 APOB APOC1 APOH ASGR2 B2M B4GALT1 C1RL C2 C4B C6 C8A C9 CACNA2D1 CALR CAT CD109 CD14 CDC42 CES1 CETP CFB CFHR3 CFHR5 CKM CP CPN2 CRP CRTAC1 CTBS CTSD CTSZ DSG1 ENO1 F5 FBLN1 FCN2 FGA FGL1 FN1 FSTL1 FTL GANAB GGH GNPTG GOLM1 GPI GPX3 GSR H2AC20 H2BC18 H4C1 H6PD HABP2 HLA-C HP HRG HSP90AA1 HSP90B1 HSPA8 ICAM1 ICOSLG IDH1 IGF1 IGFALS IGFBP2 IGFBP3 IGFBP5 INHBC INHBE ITIH3 ITIH4 ITLN1 KRT81 LBP LCP1 LDHA LDHB LGALS3BP LILRA3 LRG1 LTA4H LUM MADCAM1 MBL2 MDH1 MRC1 MSN NAGLU NID1 NRCAM NUCB1 OAF ORM1 ORM2 PCSK9 PCYOX1 PDIA3 PF4V1 PGLYRP2 PI16 PIGR PON1 POSTN PPBP PRDX5 PSMA1 PSMA7 PSMB1 PVR RAC3 RBP4 S100A8 S100A9 SAA1 SAA2 SAA4 SERPINA1 SERPINA10 SERPINA11 SERPINA3 SERPINA4 SERPINB1 SERPING1 SFTPB TALDO1 TGFBI TKT TTR UGP2 VCAM1 VNN1 VWF WARS1 YWHAE YWHAH YWHAZ

Column: Table_3.xlsx-B_for_Fig_3-Unnamed_2
Caption: patients and differential proteins (|fold change|>1.2, P <0.05) were used for further analysis ( **Table S3**)  Click here for additional data file
Genes (26): A2M B2M CFHR2 CORO1C CRTAC1 FERMT3 GLIPR2 KIT LGALS3BP LTBP1 MMP9 MMRN1 MPO MYH9 OLFM1 PDLIM1 PPIB RAB1A SELP SH3BGRL TGFB1 THBS1 TLN1 TREML1 VCL ZYX

Column: Table_3.xlsx-C_for_Fig_3-Unnamed_2
Caption: patients and differential proteins (|fold change|>1.2, P <0.05) were used for further analysis ( **Table S3**)  Click here for additional data file
Genes (90): AFM AHSG APCS APOA1 APOC1 APOH APOL1 ASGR2 B2M C1RL C2 C4A C4B C4BPA C4BPB C6 C8A C8B C9 CD14 CETP CFB CFHR3 CFHR5 CFI CLEC3B CP CRP CRTAC1 F13A1 F5 FCN2 FCN3 FERMT3 FGL1 FN1 GGH GOLM1 GP1BA GP5 GPI HP HPR HRG IGF1 IL1RAP ITIH2 ITIH3 KIT LBP LCP1 LGALS3BP LRG1 LTBP1 LTF LUM MAN1A1 MBL2 MMP9 MMRN1 MYH9 NAGLU OAF ORM1 ORM2 PCOLCE PCSK9 PCYOX1 PEBP4 PF4V1 PGLYRP2 PON3 PPBP PSMA7 S100A9 SAA1 SAA2 SAA4 SERPINA1 SERPINA3 SERPINA4 SERPINA5 SERPINB1 SERPING1 SHBG TGFB1 THBS1 TREML1 TTR VCAM1

Column: Table_3.xlsx-E_for_Fig_4B-Unnamed_2
Caption: patients and differential proteins (|fold change|>1.2, P <0.05) were used for further analysis ( **Table S3**)  Click here for additional data file
Genes (146): A2M ADAMTSL4 ADH1B ALDOB APCS APMAP APOA5 APOB APOC1 APOE APOH APOL1 ASGR2 B4GALT1 C1RL C1S C2 C4A C4B C4BPA C4BPB C5 C6 C8A C8B C8G C9 CAT CD14 CD163 CD5L CES1 CFB CFHR1 CFHR2 CFHR3 CFHR5 CKM COL6A1 COMP CP CPN1 CRKL CRP CSTB CTSD CTSZ DSG1 F10 F11 F12 F5 FAH FCN2 FETUB FGA FGL1 FN1 FUCA1 GANAB GGH GNPTG GOLM1 GPI GRN H6PD HABP2 HBB HBD HLA-C HP HPR HRG HSP90AA1 HSP90B1 HSPA8 ICAM1 ICOSLG IDH1 IGF1 IGFBP2 INHBE ITIH3 ITIH4 ITLN1 LAMP2 LBP LCP1 LDHA LDHB LGALS3BP LILRA3 LMAN2 LRG1 LRP1 LTA4H MAN1A1 MARCKS MASP2 MBL2 MDH1 MRC1 MSN NID1 NRCAM NUCB1 OAF ORM1 ORM2 PARVB PCSK9 PCYOX1 PF4V1 PIGR PRG4 PROS1 PSMA1 PSMA3 PSMA7 PSMB1 PVR RAN RARRES2 S100A4 SAA1 SAA2 SAA4 SEMA4B SERPINA1 SERPINA10 SERPINA11 SERPINA3 SERPINA5 SERPING1 SFTPB SLPI SSC5D TGFBI TKT TSKU TTR UGP2 VASN VCAM1 VWF WARS1

Column: Table_3.xlsx-F_for_Fig_4B-Unnamed_2
Caption: patients and differential proteins (|fold change|>1.2, P <0.05) were used for further analysis ( **Table S3**)  Click here for additional data file
Genes (165): A1BG ADA2 ADAMTS13 AGT ALCAM ALDOB ANG APOA5 APOC3 APOC4 APOE APOM APP ARF3 ATRN B2M BCHE BLVRB BTD C1orf56 C4BPB CA2 CALM3 CD163 CD44 CD55 CD93 CDH13 CDH5 CDHR5 CETP CFB CFHR5 CFP CHL1 CLEC11A CNTN1 COL18A1 COL1A1 COL6A1 COL6A3 COLEC10 CPB2 CPN2 CRP CRTAC1 CSF1R CST6 CTBS DAG1 DEFA1 ECM1 ELANE F11 F12 F13A1 F13B F2 F7 F8 FAH FBN1 FCGBP FCGR2A FCGR3A FCN2 FETUB FUCA1 FUCA2 GAPDH GGH GLIPR2 GNPTG GP1BA GP5 GPLD1 HEG1 HRG HRNR HSPA5 HSPG2 HYOU1 ICAM2 IGF1 IGF2R IGFALS IGFBP3 IGFBP5 IGFBP7 IGLL1 IL1RAP IL6ST ITGB1 ITIH4 KNG1 KRT14 KRT6A KRT81 KRT9 LAMP1 LAMP2 LCN2 LGALS1 LTBP1 LTF LYVE1 LYZ MAN2A1 MCAM MINPP1 MMP2 MMRN1 MMRN2 MPO MST1 NEO1 NID1 NOTCH3 NRCAM NRP1 NRP2 OIT3 PCOLCE PCSK9 PCYOX1 PEPD PGLYRP2 PLTP PLXDC2 PODXL PON1 PON3 PRDX2 PRDX6 PRG2 PRSS1 PRSS3 PRTN3 PTGDS PTPRG PTPRJ PVR QSOX1 RARRES2 ROBO4 SEMA4B SERPINA1 SERPINA5 SERPINA6 SERPIND1 SERPINE1 SFTPB SLC3A2 SLC4A1 SPARC SPP2 TFRC TGFB1 THBS1 TLN1 TMEM198 TNC TNXB TREML1 VASN

Column: Table_3.xlsx-G_for_Fig_4C-Unnamed_2
Caption: patients and differential proteins (|fold change|>1.2, P <0.05) were used for further analysis ( **Table S3**)  Click here for additional data file
Genes (107): A1BG ACTB ADAMTSL4 ANGPTL3 AOC3 APMAP APOA5 APOB APOC3 APOC4 APOE ARF3 ARHGDIB B4GALT1 C1orf56 C9 CA2 CALM3 CAP1 CD14 CDH1 CFHR1 CFHR5 CFL1 COL6A1 COLEC10 COMP CORO1A CORO1C COTL1 CRKL CTSD EFEMP1 F10 F11 F12 F5 F7 FETUB FLNA FUCA1 FUCA2 GNPTG GRN GSTP1 HABP2 HBB HBD HBG1 HP IGFBP2 IGFBP7 ITIH3 ITLN1 KRT81 LAMP2 LASP1 LCN2 LMAN2 LRG1 LRP1 MBL2 MST1 NRCAM NRP2 ORM1 PARVB PCSK9 PDLIM1 PFN1 PGK1 PLEK PPIA PPIB PRDX6 PRG4 PSMA1 PTPRF RAB11A RAB1A RAB7A RAN RAP1B RARRES2 RNASE4 S100A4 S100A6 S100A8 S100A9 SAA2 SAA4 SBSN SEMA4B SERPINA11 SERPINA3 SERPIND1 SH3BGRL3 SRGN TAGLN2 TLN1 TMSB4X TPI1 TPM4 TSKU UBA52 UGP2 VWF

Column: Table_3.xlsx-H_for_Fig_4D-Unnamed_2
Caption: patients and differential proteins (|fold change|>1.2, P <0.05) were used for further analysis ( **Table S3**)  Click here for additional data file
Genes (92): ACTB ALDOA ALDOB APMAP APOA2 APOC2 APOM ARF3 ARHGDIB ASGR2 B2M CACNA2D1 CAT CD109 CD14 CES1 CORO1A CRP CTBS DEFA1 DSG2 ELANE ENO1 FGL1 FSTL1 FTL GGH GOLM1 GSR H2AC20 H2BC18 H3-3A H4C1 H6PD HSP90AA1 HSP90B1 IGFBP2 IGFBP5 INHBC LBP LCP1 LDHA LDHB LOC102724971 LRG1 LTA4H MADCAM1 MDH1 MRC1 MSN NID1 NUCB1 OAF ORM1 ORM2 PCSK9 PFN1 PGK1 PIGR PLA2G7 POSTN PPIB PRDX1 PRDX6 PSAP PSMA7 PVR RAB11A RAB7A RAP1B RBP4 RNH1 S100A6 S100A8 S100A9 SAA1 SAA2 SERPINA1 SERPINA11 SERPINA3 SERPING1 SFTPB TALDO1 TGFBI TPI1 UGP2 VCAM1 VNN1 YWHAE YWHAH YWHAZ ZYX

Column: Table_5.xlsx-A_Group_cluster-Unnamed_1
Caption: time-point of COVID-19 and controls were clustered into 16 group clusters using mFuzz ( **Table S5**)  Click here for additional data file
Genes (566): A1BG A2M ABI3BP ACE ACTB ACTN1 ACY1 ADA2 ADAMDEC1 ADAMTS13 ADAMTSL4 ADGRF5 ADGRG6 ADH1B ADH4 ADIPOQ AFM AGT AHSG ALAD ALB ALCAM ALDH1A1 ALDOA ALDOB ALDOC AMBP AMY1A ANG ANGPTL3 ANPEP ANTXR2 AOC3 APCS APMAP APOA1 APOA2 APOA4 APOA5 APOB APOC1 APOC2 APOC3 APOC4 APOD APOE APOF APOH APOL1 APOM APP ARF3 ARHGDIA ARHGDIB ASGR2 ATP5F1A ATRN AZGP1 AZU1 B2M B3GNT2 B4GALT1 B4GAT1 BCHE BHMT BLVRB BPGM BPIFB1 BST1 BTD C1QA C1QB C1QC C1R C1RL C1S C1orf56 C2 C3 C4A C4B C4BPA C4BPB C5 C6 C7 C8A C8B C8G C9 CA1 CA2 CACNA2D1 CADM1 CALM3 CALR CALU CAMP CAP1 CAT CD109 CD14 CD163 CD248 CD44 CD55 CD59 CD5L CD93 CDC42 CDH1 CDH13 CDH5 CDHR2 CDHR5 CEACAM1 CES1 CETP CFB CFD CFH CFHR1 CFHR2 CFHR3 CFHR4 CFHR5 CFI CFL1 CFP CHL1 CILP2 CKM CLEC11A CLEC3B CLIC1 CLSTN1 CLU CNDP1 CNTFR CNTN1 COL18A1 COL1A1 COL1A2 COL6A1 COL6A3 COLEC10 COLEC11 COMP CORO1A CORO1C COTL1 CP CPB2 CPN1 CPN2 CPQ CRHBP CRISP3 CRKL CRP CRTAC1 CSF1R CST3 CST6 CSTB CTBS CTSB CTSD CTSF CTSG CTSZ DAG1 DBH DCD DEFA1 DPEP2 DPT DSC1 DSC3 DSG1 DSG2 DSP ECM1 EEF1A1 EFEMP1 ELANE ENG ENO1 ENPEP ENPP2 EPHA1 ERAP1 ERAP2 F10 F11 F12 F13A1 F13B F2 F5 F7 F8 F9 FAH FAM20C FBLN1 FBN1 FBP1 FCGBP FCGR2A FCGR3A FCN2 FCN3 FERMT3 FETUB FGA FGB FGG FGL1 FGL2 FLNA FLT4 FN1 FSTL1 FTL FUCA1 FUCA2 GANAB GAPDH GC GDI2 GGH GLIPR2 GNB4 GNPTG GOLM1 GOT1 GP1BA GP5 GPI GPLD1 GPT GPX3 GRN GSN GSR GSS GSTO1 GSTP1 H1-3 H1-5 H2AC20 H2BC18 H3-3A H4C1 H6PD HABP2 HBA1 HBB HBD HBG1 HEG1 HGFAC HLA-A HLA-C HP HPR HPSE HPX HRG HRNR HSP90AA1 HSP90B1 HSPA1B HSPA5 HSPA8 HSPG2 HYOU1 ICAM1 ICAM2 ICAM3 ICOSLG IDH1 IGF1 IGF2 IGF2R IGFALS IGFBP1 IGFBP2 IGFBP3 IGFBP4 IGFBP5 IGFBP6 IGFBP7 IGL IGLL1 IGLL5 IHH IL1RAP IL6ST INHBC INHBE ISLR ITGA2 ITGB1 ITGB3 ITIH1 ITIH2 ITIH3 ITIH4 ITLN1 JCHAIN KIT KLKB1 KNG1 KRT1 KRT10 KRT14 KRT16 KRT17 KRT2 KRT5 KRT6A KRT6B KRT74 KRT81 KRT9 LAMB1 LAMP1 LAMP2 LASP1 LBP LCAT LCN2 LCP1 LDHA LDHB LGALS1 LGALS3 LGALS3BP LGALSL LILRA3 LMAN2 LOC102724971 LPA LRG1 LRP1 LTA4H LTBP1 LTF LUM LY6G6F LYVE1 LYZ MADCAM1 MAN1A1 MAN2A1 MAN2A2 MAPRE2 MARCO MASP1 MASP2 MBL2 MCAM MDH1 MEGF8 MET MINPP1 MMP2 MMP9 MMRN1 MMRN2 MPO MRC1 MSLN MSN MST1 MYH9 NAGLU NCAM1 NCAM2 NEO1 NID1 NOTCH2 NOTCH3 NPC2 NRCAM NRP1 NRP2 NUCB1 OAF OIT3 OLFM1 ORM1 ORM2 P4HB PARK7 PARVB PCDH12 PCOLCE PCSK9 PCYOX1 PDIA3 PDIA6 PDLIM1 PEBP4 PEPD PF4 PF4V1 PFN1 PGD PGK1 PGLYRP2 PI16 PIGR PKM PLA2G7 PLEK PLG PLGLB1 PLTP PLXDC2 PLXNB1 PODXL PON1 PON3 POSTN PPBP PPIA PPIB PRDX1 PRDX2 PRDX5 PRDX6 PRG2 PRG4 PRKCSH PROC PROCR PROS1 PROZ PRSS1 PRSS3 PRTN3 PSAP PSMA1 PSMA3 PSMA6 PSMA7 PSMB1 PTGDS PTPRF PTPRG PTPRJ PVR PZP QPCT QSOX1 RAB11A RAB1A RAB7A RAC3 RAN RAP1B RARRES2 RBP4 RELN RETN RNASE2 RNASE4 RNH1 ROBO4 RSU1 RTN4RL2 S100A12 S100A4 S100A6 S100A8 S100A9 SAA1 SAA2 SAA4 SBSN SELENBP1 SELENOP SELL SELP SEMA4B SERPINA1 SERPINA10 SERPINA11 SERPINA2 SERPINA3 SERPINA4 SERPINA5 SERPINA6 SERPINA7 SERPINB1 SERPINC1 SERPIND1 SERPINE1 SERPINF1 SERPINF2 SERPING1 SFTPB SH3BGRL SH3BGRL3 SHBG SHH SLC3A2 SLC4A1 SLPI SNCA SNED1 SOD1 SOD3 SPARC SPARCL1 SPP2 SRGN SSC5D STAB1 STC2 SVEP1 TAGLN2 TALDO1 TF TFRC TGFB1 TGFBI THBS1 THBS4 TIE1 TIMP1 TIMP2 TKT TLN1 TMEM198 TMSB4X TNC TNXB TPI1 TPM3 TPM4 TREML1 TSKU TTR TUBA1B TWF2 TXN UBA52 UGP2 VASN VASP VCAM1 VCL VIM VNN1 VTN VWF WARS1 WDR1 YWHAE YWHAH YWHAZ ZYX

Column: Table_5.xlsx-B_Time-point_cluster-Unnamed_1
Caption: time-point of COVID-19 and controls were clustered into 16 group clusters using mFuzz ( **Table S5**)  Click here for additional data file
Genes (584): A1BG A2M ABI3BP ACE ACTA1 ACTB ACTN1 ACY1 ADA2 ADAMDEC1 ADAMTS13 ADAMTSL4 ADGRF5 ADGRG6 ADH1B ADH4 ADIPOQ AFM AGT AHSG ALAD ALB ALCAM ALDH1A1 ALDOA ALDOB ALDOC AMBP AMY1A ANG ANGPTL3 ANPEP ANTXR2 AOC3 APCS APMAP APOA1 APOA2 APOA4 APOA5 APOB APOC1 APOC2 APOC3 APOC4 APOD APOE APOF APOH APOL1 APOM APP ARF3 ARHGDIA ARHGDIB ASGR2 ATP5F1A ATRN AZGP1 AZU1 B2M B3GNT2 B4GALT1 B4GAT1 BCHE BHMT BLVRB BPGM BPIFB1 BST1 BTD C1QA C1QB C1QC C1R C1RL C1S C1orf56 C2 C3 C4A C4B C4BPA C4BPB C5 C6 C7 C8A C8B C8G C9 CA1 CA2 CACNA2D1 CADM1 CALM3 CALR CALU CAMP CAP1 CAPN1 CAT CD109 CD14 CD163 CD248 CD44 CD55 CD59 CD5L CD93 CDC42 CDH1 CDH13 CDH5 CDHR2 CDHR5 CEACAM1 CES1 CETP CFB CFD CFH CFHR1 CFHR2 CFHR3 CFHR4 CFHR5 CFI CFL1 CFP CHL1 CILP2 CKM CLEC11A CLEC3B CLIC1 CLSTN1 CLU CNDP1 CNTFR CNTN1 COL18A1 COL1A1 COL1A2 COL6A1 COL6A3 COLEC10 COLEC11 COMP CORO1A CORO1C COTL1 CP CPB2 CPN1 CPN2 CPQ CRHBP CRISP3 CRKL CRP CRTAC1 CSF1R CST3 CST6 CSTB CTBS CTSB CTSD CTSF CTSG CTSZ DAG1 DBH DCD DCXR DEFA1 DPEP2 DPT DSC1 DSC3 DSG1 DSG2 DSP ECM1 EEF1A1 EFEMP1 ELANE ENG ENO1 ENPEP ENPP2 EPHA1 ERAP1 ERAP2 EZR F10 F11 F12 F13A1 F13B F2 F5 F7 F8 F9 FAH FAM20C FAP FBLN1 FBN1 FBP1 FCGBP FCGR2A FCGR3A FCN2 FCN3 FERMT3 FETUB FGA FGB FGG FGL1 FGL2 FLG FLNA FLT4 FN1 FSTL1 FTL FUCA1 FUCA2 GANAB GAPDH GC GDI2 GGH GLIPR2 GNB4 GNPTG GOLM1 GOT1 GP1BA GP5 GPI GPLD1 GPT GPX3 GRN GSN GSR GSS GSTM5 GSTO1 GSTP1 H1-3 H1-5 H2AC20 H2BC18 H3-3A H4C1 H6PD HABP2 HBA1 HBB HBD HBG1 HBG2 HEG1 HGFAC HLA-A HLA-C HP HPR HPSE HPX HRG HRNR HSP90AA1 HSP90B1 HSPA1B HSPA5 HSPA8 HSPB1 HSPG2 HYOU1 ICAM1 ICAM2 ICAM3 ICOSLG IDH1 IGF1 IGF2 IGF2R IGFALS IGFBP1 IGFBP2 IGFBP3 IGFBP4 IGFBP5 IGFBP6 IGFBP7 IGL IGLL1 IGLL5 IHH IL1RAP IL6ST INHBC INHBE ISLR ITGA2 ITGB1 ITGB3 ITIH1 ITIH2 ITIH3 ITIH4 ITLN1 JCHAIN KIT KLKB1 KNG1 KRT1 KRT10 KRT14 KRT16 KRT17 KRT2 KRT5 KRT6A KRT6B KRT74 KRT78 KRT81 KRT9 LAMB1 LAMP1 LAMP2 LASP1 LBP LCAT LCN2 LCP1 LDHA LDHB LGALS1 LGALS3 LGALS3BP LGALSL LILRA3 LMAN2 LOC102724971 LPA LRG1 LRP1 LTA4H LTBP1 LTF LUM LY6G6F LYVE1 LYZ MADCAM1 MAN1A1 MAN2A1 MAN2A2 MAPRE2 MARCKS MARCO MASP1 MASP2 MBL2 MCAM MDH1 MEGF8 MET MGAT1 MINPP1 MMP2 MMP9 MMRN1 MMRN2 MPO MRC1 MSLN MSN MST1 MTPN MYH9 NAGLU NCAM1 NCAM2 NEO1 NID1 NOTCH2 NOTCH3 NPC2 NRCAM NRP1 NRP2 NUCB1 OAF OIT3 OLFM1 ORM1 ORM2 P4HB PARK7 PARVB PCDH12 PCOLCE PCSK9 PCYOX1 PDIA3 PDIA6 PDLIM1 PEBP4 PEPD PF4 PF4V1 PFN1 PGD PGK1 PGLYRP2 PI16 PIGR PKM PLA2G7 PLEK PLG PLGLB1 PLTP PLXDC2 PLXNB1 PNP PODXL PON1 PON3 POSTN PPBP PPIA PPIB PRDX1 PRDX2 PRDX5 PRDX6 PRG2 PRG4 PRKCSH PROC PROCR PROS1 PROZ PRSS1 PRSS3 PRTN3 PSAP PSMA1 PSMA3 PSMA6 PSMA7 PSMB1 PTGDS PTPRF PTPRG PTPRJ PVR PZP QPCT QSOX1 RAB11A RAB1A RAB7A RAC3 RAN RAP1B RARRES2 RBP4 RELN RETN RNASE2 RNASE4 RNH1 ROBO4 RSU1 RTN4RL2 S100A11 S100A12 S100A4 S100A6 S100A8 S100A9 SAA1 SAA2 SAA4 SBSN SELENBP1 SELENOP SELL SELP SEMA4B SERPINA1 SERPINA10 SERPINA11 SERPINA2 SERPINA3 SERPINA4 SERPINA5 SERPINA6 SERPINA7 SERPINB1 SERPINC1 SERPIND1 SERPINE1 SERPINF1 SERPINF2 SERPING1 SFTPB SH3BGRL SH3BGRL3 SHBG SHH SLC38A10 SLC3A2 SLC4A1 SLPI SNCA SNED1 SOD1 SOD3 SPARC SPARCL1 SPP2 SRGN SSC5D STAB1 STC2 SVEP1 TAGLN2 TALDO1 TF TFRC TGFB1 TGFBI THBS1 THBS4 TIE1 TIMP1 TIMP2 TKT TLN1 TMEM198 TMSB4X TNC TNXB TPI1 TPM3 TPM4 TREML1 TSKU TTR TUBA1B TUBA4A TWF2 TXN UBA52 UGP2 VASN VASP VCAM1 VCL VIM VNN1 VTN VWF WARS1 WDR1 YWHAB YWHAE YWHAH YWHAZ ZYX

Column: Table_5.xlsx-C_Signature_proteins-Unnamed_1
Caption: time-point of COVID-19 and controls were clustered into 16 group clusters using mFuzz ( **Table S5**)  Click here for additional data file
Genes (75): AFM APOA1 APOA4 APOB APOC1 APOC2 APOC3 APOC4 APOH ATRN AZGP1 C1RL C2 C4A C4B C6 C8A C8B C9 CD14 CD5L CETP CFB COL18A1 CPB2 CPN2 CRP CTBS ECM1 F13B F5 FN1 GOLM1 GP1BA GP5 GPLD1 HLA-C HRG IGF2 IGFBP3 ITIH1 ITIH2 KLKB1 LBP LCAT LGALS3BP LILRA3 LMAN2 LTBP1 LUM LYVE1 MMRN1 MYH9 NAGLU ORM1 PCOLCE PCYOX1 PF4 PLA2G7 PLTP PROC RBP4 SAA1 SAA2 SERPINA3 SERPINA4 SERPINA5 SERPIND1 SPARC THBS1 TKT TREML1 TTR VCAM1 VTN
